Paper: PMC3877102
Source: Rummagene, which extracts columns of genes from supplementary tables. Genes are given as human symbols even where the study used another organism, and not in the table's order.

Column: pone.0083922.s008.docx-0-Protein_Name
Caption: binding modes of a set of test compounds against various proteins (Tables S3 and **Table S4**)  Proteins for generating binding modes that composed the training set comprising the re-scoring function of machine learning system A.(DOCX)  Click here for additional data file
Genes (43): ABL1, ABL2, ACVR2B, AKT1, AKT2, ALK, AURKA, BMPR2, BRAF, BTK, CAMKK2, CDK2, CDK5, CDK7, CDK8, CDK9, CLK1, CLK2, CLK3, CSK, DAPK1, DAPK2, DAPK3, DMPK, EGFR, EPHA2, EPHB4, ERBB4, FES, FGFR1, FGFR2, GSK3B, HCK, IGF1R, INSR, ITK, JAK1, JAK2, JAK3, MAPK1, MAPK3, MAPK7, STK17B

Column: pone.0083922.s008.docx-0-Protein_Name_1
Genes (62): CDC42BPA, CDC42BPB, EIF2AK2, KDR, KIT, LCK, LIMK1, LYN, MAP3K5, MAP3K9, MAPK10, MAPK8, MAPK9, MAPKAPK2, MERTK, MET, MKNK1, MKNK2, NEK1, NEK2, NEK7, NTRK1, NTRK2, NTRK3, PAK1, PAK4, PAK5, PAK6, PDK1, PHKG1, PHKG2, PIM1, PIM2, PKN1, PLK1, PLK4, PRKCH, PRKCQ, PTK2, PTK2B, RAF1, RET, RPS6KA1, RPS6KA3, RPS6KA5, SLK, SRC, SRPK1, STK10, STK11, STK16, STK25, STK26, SYK, TEK, TGFBR1, TNIK, TNK2, TTK, TYK2, WEE1, ZAP70

Column: pone.0083922.s009.docx-0-Protein_Name
Caption: Methods. Finally, we selected 139 different kinases in 8 kinase groups for docking simulations (**Table S5**)  Kinase proteins for the case study using the screening approach proposed in present work. There were 139 different kinase structures covering eight kinase groups in total.(DOCX)  Click here for additional data file
Genes (45): ABL1, ABL2, ACVR2B, AKT1, AKT2, ALK, AURKA, BMPR2, BRAF, BTK, CAMKK2, CDK2, CDK5, CDK7, CDK8, CDK9, CLK1, CLK2, CLK3, CSK, DAPK1, DAPK2, DAPK3, DMPK, EGFR, EPHA2, EPHB4, ERBB4, FES, FGFR1, FGFR2, GSK3B, HCK, IGF1R, INSR, ITK, JAK1, JAK2, JAK3, MAPK10, MAPK3, MAPK7, MAPK8, MAPK9, STK17B

Column: pone.0083922.s009.docx-0-Protein_Name_1
Genes (59): CDC42BPA, CDC42BPB, EIF2AK2, KDR, KIT, LCK, LIMK1, LYN, MAP3K5, MAP3K9, MAPKAPK2, MERTK, MET, MKNK1, MKNK2, NEK1, NEK2, NEK7, NTRK1, NTRK2, NTRK3, PAK1, PAK4, PAK5, PAK6, PDK1, PHKG1, PHKG2, PIM1, PIM2, PKN1, PLK1, PLK4, PRKCH, PRKCQ, PTK2, PTK2B, RAF1, RET, RPS6KA1, RPS6KA3, RPS6KA5, SLK, SRC, SRPK1, STK10, STK11, STK16, STK25, STK26, SYK, TEK, TGFBR1, TNIK, TNK2, TTK, TYK2, WEE1, ZAP70
